Gene lists read by software from the paper's tables and supplementary files (Rummagene). Names were converted to human gene symbols, whatever the organism studied; row order is not kept.

Genes (6): GAPDH, YPEL1, YPEL2, YPEL3, YPEL4, YPEL5
Column: v1.xml-Table_1-Gene_symbol

Paper: PMC5478919
